Paper: PMC3339767
Source: Rummagene, which extracts columns of genes from supplementary tables. Genes are given as human symbols even where the study used another organism, and not in the table's order.

Column: v1.xml-Table_2-Transcription_factor
Genes (13): CEBPA SMAD3 GATA4 CREB1 SOX9 TTF1 PPARA SOAT1 PAX8 PAX3 PAX5 HNF4A PAX2

Column: v1.xml-Table_2-Transcription_factor_1
Genes (12): PAX4 PAX5 GATA4 ONECUT1 SOX9 PPARA SMAD3 PLXNA2 HNF1A STAT1 CEBPA PAX8
